Paper: PMC10578318
Gene lists read by software from the paper's tables and supplementary files (Rummagene). Names were converted to human gene symbols, whatever the organism studied; row order is not kept.

Column: NIHMS1933912-supplement-4.xlsx-A-Supplemental_table_3_ZGA_and_8CLC_Genes
Caption: cells (Figure S2C). Consistent with this, composite scores based on 23 DUX4-regulated ZGA genes10 (**Table S3A**)
Genes (23): CCNA1, DUXA, H3Y1, KDM4E, KHDC1L, LEUTX, MBD3L2, MBD3L3, PRAMEF1, PRAMEF11, PRAMEF12, PRAMEF2, RFPL2, RFPL4A, RFPL4B, SLC34A2, TAF11L12, TRIM43, TRIM43B, TRIM49, TRIM49B, ZNF296, ZSCAN4

Column: NIHMS1933912-supplement-4.xlsx-A-Unnamed_1; NIHMS1933912-supplement-4.xlsx-B-gene_name
Caption: cells (Figure S2C). Consistent with this, composite scores based on 23 DUX4-regulated ZGA genes10 (**Table S3A**)
Genes (641): ABCC5, AEN, AFAP1L1, AFMID, AHCTF1, AIRE, AK4, AKAP12, AKAP17A, AKAP8, ALG13, ALPG, ALPL, ALPP, ALYREF, ANGEL1, ANKHD1, ANKRD37, ANKRD50, API5, APOBEC3F, APOE, AQP3, ARGFX, ARHGAP5, ARL4D, ARL8B, ARMH3, ART5, ASCL2, ASMTL, ATF3, ATF5, ATG101, ATG14, ATG2A, ATG9B, ATOSB, ATP11A, ATP8B1, ATP9B, AVPI1, B3GNT2, BAMBI, BASP1, BATF3, BBC3, BCAT1, BHLHE40, BHMT, BICD1, BIK, BNIP3, BPNT2, BRAF, BRD2, BSG, BTG1, BTG2, BTRC, BUD23, BZW2, C12orf76, C14orf119, C19orf85, C21orf91, C3, C4orf46, C5orf24, C5orf34, C8orf33, CA2, CADM1, CALB1, CASP3, CAVIN1, CBLL1, CBX4, CCK, CCNA1, CCND2, CCNDBP1, CCNE1, CCNT1, CCPG1, CCSAP, CD9, CDC20, CDC23, CDC25B, CDC34, CDKN1A, CDKN1C, CDKN2AIP, CEP85L, CERS5, CHAC1, CHCHD7, CHD2, CHGA, CHI3L2, CHRNA5, CHST2, CLEC11A, CLK1, CLP1, CNBD2, CNST, CORO1A, COX10, COX6B2, CPEB2, CPHXL, CPLX1, CPNE7, CRIP2, CSKMT, CST3, CTH, CTSV, CTXN1, CXADR, CYP1B1, CYP2S1, DAB2, DBR1, DDA1, DDIT3, DDIT4, DDX3Y, DDX43, DGKH, DHX34, DLC1, DNAJA1, DNAJB1, DNAJB4, DNAJB9, DNAJC25, DNTTIP2, DPPA3, DTD1, DUSP12, DUXA, DYNLL2, EBNA1BP2, EFCAB10, EFNA1, EFNB2, EGLN3, EIF1AD, EIF4A2, EIF4A3, EIF4G3, EIF5, EIF5A2, ELAVL3, ENO1, EPC1, EPC2, EPHA7, EPS15, ERN1, ESRP1, ETFA, EXOSC10, EXOSC2, F2RL1, F3, FAM151A, FAM193B, FAM222A, FAM53C, FAM90A1, FBXL12, FBXO33, FBXO5, FBXW7, FERMT2, FGFBP3, FGFR2, FOS, FOXD3, FOXK1, FOXR1, FRAT2, FRG2C, FRMD6, FUBP1, GADD45A, GADD45B, GAL, GASK1B, GATA6, GDF15, GLUD1, GLUL, GPATCH3, GPR161, GRB10, GRM2, GRPEL1, GRPEL2, GSC, GTF2B, GTF2F1, GTPBP4, H1-10, H2AC25, H2AC6, H2AZ1, H2BC11, H2BC9, H3Y1, HAPSTR1, HAS2, HBA1, HBA2, HEXIM1, HILPDA, HIPK3, HJV, HK2, HLA-E, HMGB2, HNRNPF, HSPA1A, HSPA1B, HSPA2, HSPA5, HUS1, HYLS1, ID2, ID4, IDI1, IER2, IER3, IER5, IER5L, IFRD1, IL11, ILF2, IMP3, IMPDH1, INPP5F, INSIG1, INTS4, IPO11, IQCJ-SCHIP1, IRS2, IRX4, ISOC1, JPH3, JUNB, JUND, KCNK1, KDM5A, KDM7A, KHDC1, KHDC1L, KHDC4, KIAA1191, KLF13, KLF17, KLF3, KLF9, KLHL15, KPTN, KRABD3, L1CAM, LACC1, LAMA4, LAMTOR3, LARP1B, LDB1, LDHA, LEUTX, LFNG, LMBR1L, LMNA, LPCAT3, MAEL, MAP9, MARS2, MBD3L2, MBD3L2B, MBD3L3, MBD3L5, MCF2L, MCL1, MED19, MED26, MED29, MED31, MED6, METRNL, MFAP3L, MFN1, MFSD11, MFSD2A, MGAT1, MIB2, MIDN, MKRN1, MLF1, MORC4, MPP3, MSX2, MTX3, MYC, MYCL, MYL11, NAA30, NAF1, NAMPT, NCBP2AS2, NDFIP1, NEFH, NEFL, NFATC1, NFKBIB, NFYA, NGDN, NGEF, NIFK, NOAZFP, NOL11, NOL4L, NOL6, NOLC1, NOM1, NOPCHAP1, NPB, NPPC, NPTX1, NPTX2, NR2C1, NR4A2, NRARP, NSG1, NUSAP1, NXF1, NXN, OAT, ODC1, OLFM1, OR10G3, OSR2, OTUD3, OVOL1, PABPN1, PCMT1, PDCL3, PDLIM5, PDRG1, PEG10, PFKFB3, PHLDA2, PHOSPHO1, PIM1, PIM3, PITX1, PLEKHA5, PLEKHG5, PLK2, PLK3, PLK5, PLPP2, PLXNB3, PMAIP1, PNN, PNO1, PNP, PNPLA8, PNRC2, POLDIP3, POLH, POLR1C, POM121, POMZP3, POU3F1, PPP1R15A, PPP4R3B, PRAMEF1, PRAMEF11, PRAMEF12, PRAMEF13, PRAMEF14, PRAMEF2, PRAMEF4, PRAMEF5, PRAMEF6, PRAMEF8, PRAMEF9, PRELP, PRKAA1, PROCA1, PRPF18, PRPF39, PRSS23, PSAP, PSMC4, PTGR1, PTP4A1, PTP4A3, PUF60, PYURF, PYY, RAB11FIP1, RAB6A, RAP1GDS1, RAP2A, RASD1, RASL11A, RBBP6, RBM22, RBM25, RBM33, RCL1, RCOR1, RCOR3, RDH10, RELT, REM1, RESF1, REV3L, RFK, RFPL1, RFPL2, RFPL4A, RFPL4AL1, RFPL4B, RGMB, RGS16, RGS2, RHOBTB1, RHPN2, RIOK2, RIT2, RLIM, RMDN2, RMP64, RNF145, RNF19B, RNF38, RPL10L, RPP25, RPUSD2, RRAD, RRN3, RSRP1, RYBP, S100A13, S100A14, S100A16, SAMD8, SAP18, SC5D, SCN3B, SCUBE2, SDCBP, SDE2, SENP5, SERTAD1, SERTAD3, SESN2, SGK1, SH3BP4, SH3RF1, SHF, SIAH1, SIN3A, SIRAL2, SIRT1, SLC12A7, SLC16A1, SLC16A3, SLC16A6, SLC1A6, SLC25A33, SLC2A3, SLC30A1, SLC34A2, SLC35E4, SLC3A2, SLC5A3, SLC68A1, SLC6A8, SLC8A2, SLC9A1, SLC9A3, SMNDC1, SMOX, SNAI1, SNAPC1, SNAPC2, SNAPC3, SNUPN, SNX5, SOCS3, SOCS4, SOX15, SPHK1, SPON2, SPSB1, SPTY2D1, SREK1, SRPK3, SRPX, SRSF5, SRSF8, SSH2, ST3GAL1, STARD7, STC2, STK32C, SUSD2, SYT2, TAF7, TBCC, TC2N, TCF15, TERF2IP, TESK2, TFB1M, TFB2M, TFIP11, TFRC, TGFB1, THEM4, THOC5, TIAM2, TIGD7, TIMM10B, TIMP3, TIPIN, TLE1, TLE4, TMEM185A, TMEM229B, TMEM64, TNFRSF25, TNFSF9, TNPO2, TOLLIP, TOR1AIP2, TOR1B, TPPP, TPRX1, TRIM43, TRIM43B, TRIM48, TRIM49, TRIM49B, TRIM49C, TRIM51, TRIM52, TRIM60, TRIM61, TRIM64B, TRIT1, TRMT11, TRNT1, TSPAN14, TSPYL2, TUBB2A, TUBB4B, TUT7, TVP23B, TXNIP, TXNL4B, U2AF2, UAP1L1, UBC, UBE2C, UBE3D, UBR1, UCKL1, UHMK1, UHRF2, ULK4, UQCC4, USP29, USP38, USP7, VCPKMT, VGF, VMA12, WDR3, WDR41, WDR45B, WDR47, WNT11, WNT2B, YPEL2, YPEL5, ZAR1, ZBTB11, ZBTB24, ZBTB5, ZFAND2A, ZFAND5, ZFC3H1, ZFP28, ZFP42, ZFP62, ZFYVE1, ZMAT3, ZNF136, ZNF143, ZNF217, ZNF260, ZNF263, ZNF273, ZNF280A, ZNF296, ZNF354A, ZNF394, ZNF408, ZNF426, ZNF487, ZNF534, ZNF578, ZNF580, ZNF595, ZNF600, ZNF639, ZNF669, ZNF675, ZNF679, ZNF682, ZNF728, ZNF738, ZNF830, ZNF841, ZNF878, ZNF90, ZNHIT3, ZNHIT6, ZSCAN4, ZSCAN5B
